Paper: PMC9132282
Source: Rummagene, which extracts columns of genes from supplementary tables. Genes are given as human symbols even where the study used another organism, and not in the table's order.

Column: pcbi.1010110.s001.xlsx-S2_table-kinase_symbol
Caption: as being phosphorylated, in vitro or in vivo, by at least one of them (**S1 Table**)  IV-KAPhE assignments of S6K-α isoforms for any site annotated in PhosphoSitePlus as being phosphorylated by at least one of these isoforms in vivo or in vitro.(XLSX)  Click here for additional data file
Genes (6): RPS6KA1 RPS6KA6 RPS6KA5 RPS6KA3 RPS6KA2 RPS6KA4

Column: pcbi.1010110.s001.xlsx-S2_table-substrate_name
Genes (43): WNK1 PDCD4 WWC1 SENP2 RPTOR RIOK2 STMN1 CHEK1 BAD KCNK3 GSK3B CASP8 TINF2 NDRG2 DAPK1 FOS TSC2 MAGI1 UBR5 CIC NFKBIA ESR1 EPHA2 CREB1 VGLL1 FLNA GSK3A ATF4 OSTF1 KDM3A SOS1 RRN3 ELK1 RARA GMFB SRF VASP STAT3 CBX3 ATF1 FGFR1 FOXN2 TBX21
